Paper: PMC7530885
Gene lists read by software from the paper's tables and supplementary files (Rummagene). Names were converted to human gene symbols, whatever the organism studied; row order is not kept.

Column: ol-20-06-12153.nxml--Gene
Caption: regression analysis of the 30 DEGs was performed using these data. As shown in **Table I**  Seven genes are significant independent risk factors for the prognosis of patients with CR and non-CR gastric cancerSYNGR4HOXA1UPK1BTTRFABP3SIX3XCL1WNT3ATMEM169CHRNB1LPAR3LINGO2CST6DMRTA1C3orf22FIGLAC1QL4RAET1GKBTBD13FAR2CCL24CASP5AKR7A3VAT1LHSD11B2CYP4X1C2orf88C9orf152NPIPB15EPS8L3
Genes (30): AKAP19 AKR7A3 C1QL4 C3orf22 C9orf152 CASP5 CCL24 CHRNB1 CST6 CYP4X1 DMRTA1 EPS8L3 FABP3 FAR2 FIGLA HOXA1 HSD11B2 KBTBD13 LINGO2 LPAR3 NPIPB15 RAET1G SIX3 SYNGR4 TMEM169 TTR UPK1B VAT1L WNT3A XCL1
